Paper: PMC12230238
Gene lists read by software from the paper's tables and supplementary files (Rummagene). Names were converted to human gene symbols, whatever the organism studied; row order is not kept.

Column: mmc7.xlsx-Sheet1-Table_S6_Phenotypes_of_389_candidate_genes_identified_through_knockout_experiments_reported_in_the_MGI_database_related_to_Figure_2
Genes (291): RNF41 RAB43 SMAD6 MAPK10 KDM2A GDF5 APOLD1 CLCA2 ING5 MAP3K11 MEI1 ZNF462 CYBRD1 TTC39A ADGRG6 LOXL3 RPN2 PRIM1 MED28 ITIH4 FGF17 SMOC2 GFRA2 TSG101 ARRDC5 CENPF ADAM15 PDIK1L EPDR1 UEVLD HPD MED24 RRN3 EFNA3 PML COPG1 RAD9A SFMBT1 KCNJ16 PTCH1 HIVEP3 PAN2 TBX2 GPR19 CDK2AP1 NMUR1 ISY1 CSE1L GLT8D2 SOCS2 CHSY1 MLST8 LIN28B TAB1 CDKN1B MPHOSPH9 ARMC2 KCNJ2 NT5DC2 TRIM13 ADAMTS19 ANGPTL2 PXMP4 NCOR2 HDDC2 ABCA6 CBFA2T2 ENPP2 PHGDH AMHR2 RALGPS1 AOC1 E2F1 UPF3A ODF2L MLXIP SMARCA5 EIF6 CNPY2 NTAN1 NOLC1 ZNF638 B3GNT7 SATB2 ABHD15 RBL1 DDRGK1 COL6A1 TRIM32 PAFAH2 DCAF7 NUDT6 SBNO1 IL17RC ARHGEF40 RAB24 PTPN13 ADAMTS10 SCMH1 EHBP1L1 PLEC SCD MAN2C1 XPO7 TIGAR KCNJ13 KCNJ1 AKR7A2 HABP4 WEE1 DHDDS STRADA NCOA7 GNAS SPTY2D1 TCF4 PXYLP1 BCKDHA PIERCE2 EIF4E2 COL9A2 ADAMTS17 FBXW8 NDUFB8 ACSF3 EPPK1 ERGIC3 TULP4 TRPC4AP SLC39A5 SPIN1 PFDN5 TMEM38B HIF1AN NOS3 HTRA1 ACAD9 PGP SLC38A1 NELFCD AXIN2 INO80B STAU1 PDLIM4 CDC16 ANAPC5 FAM53B BTBD16 MCL1 CHRNG PTPN14 VPS13C STAT2 TMEM176B FOXO6 GRB10 ZBTB34 ACAN ARRDC2 CHSY3 ARFGEF2 RREB1 IRAK3 TGFB1 RNASEH2C CABLES1 CTPS1 SEC31B CDC42 DACT2 PLEKHA1 EML4 DYSF AP3D1 TRIP11 ZBTB7B SIN3A EFNA1 DCST2 DYNC1I2 BOK ESR1 DEF6 SPG7 C2CD4A MTERF2 LCORL KCNH2 NGEF ESPL1 MOGS ZNF143 NBL1 GNPTAB MGAT3 ADCY9 DOT1L GSDMC PARP10 PTPN9 ACTN3 GHR CYP2D6 SERPINA1 GPAA1 CAPZB RPS26 PREX1 RAB15 CCND2 FIG4 DRAM1 ZBTB24 COX7A2L CRELD1 CDKN2C ZNF628 PITX1 NPC2 SLC8A3 FNDC3B PDXDC1 IPO7 MAP3K12 PROCR SELENOP CCND3 MAX ZFAT USE1 ITPA NUCLEOLIN SIX6 ACP6 LTBP3 MAF1 NABP2 HMCES PPRC1 AXL LOXL2 SLC4A11 LARGE2 RILPL2 HEY2 JAGN1 FNTB HDAC11 HELB SP1 IL17RE ATXN3 CHPT1 AK9 TRIM63 SFRP4 CNBP NPM2 DOC2A LTBP2 FBP2 DNAAF4 CDC14B B9D2 LPAR1 GIGYF2 RNASEH2B MSL1 WNT4 ANKRD1 ANKRD11 DCST1 CCPG1 SLC22A5 SERPINH1 DDX27 YPEL3 SMOC1 ZFHX4 IL23A SLC30A2 ACSL3 PPM1B SYNGR1 TARBP2 KMT5A ANKRD52 CCDC134 KCNJ15 ZRANB1 PPARA
